Paper: PMC11685864 (part 3 of 3)
Source: Rummagene, which extracts columns of genes from supplementary tables. Genes are given as human symbols even where the study used another organism, and not in the table's order.

Column: 41467_2024_54180_MOESM4_ESM.xlsx-Supplementary_Fig_9h-DEG_rank_plot_analysis_between_Drug-SJS_TEN_PBMC_vs_HD_PBMC_CD8_T_cell
Genes (2497): AAK1 AATF ABCC1 ABCF1 ABHD14B ABHD17A ABI1 ABI3 ABLIM1 ABRACL ACADVL ACAP1 ACAP2 ACBD6 ACIN1 ACP1 ACTB ACTG1 ACTN4 ACTR2 ACTR3 ADAM10 ADAR ADD1 ADD3 ADGRE5 ADGRG1 ADH5 ADIPOR1 ADK ADRM1 ADSS2 AEBP2 AFF1 AFF4 AGTPBP1 AGTRAP AHNAK AIMP1 AIP AKAP13 AKAP9 AKIRIN1 AKIRIN2 AKNA AKT3 ALDOA ALKBH5 ALKBH7 ALOX5AP ALYREF AMD1 ANAPC11 ANAPC16 ANAPC5 ANKHD1 ANKRD10 ANKRD11 ANKRD12 ANKRD13D ANKRD17 ANKRD28 ANKRD36 ANKRD36C ANKRD44 ANP32A ANP32B ANP32E ANXA1 ANXA11 ANXA2 ANXA5 ANXA6 ANXA7 AOAH AP2B1 AP2M1 AP2S1 AP3B1 AP3S1 APBA2 APBB1IP APEX1 APH1A APMAP APOBEC3G APOL6 APOO APRT AQP3 ARAP2 ARB2A ARF1 ARF4 ARF5 ARF6 ARFGEF1 ARGLU1 ARHGAP15 ARHGAP25 ARHGAP26 ARHGAP30 ARHGAP4 ARHGAP45 ARHGAP9 ARHGDIA ARHGDIB ARHGEF1 ARHGEF3 ARHGEF6 ARID1A ARID1B ARID2 ARID4A ARID4B ARID5A ARID5B ARIH1 ARIH2 ARL15 ARL4A ARL4C ARL5A ARL6IP1 ARL6IP4 ARL6IP5 ARLN ARPC1B ARPC2 ARPC3 ARPC4 ARPC5 ARPC5L ARRB2 ASCC3 ASH1L ASXL1 ATAD2B ATF6B ATF7IP ATF7IP2 ATG12 ATG5 ATM ATP11B ATP1A1 ATP1B3 ATP2A3 ATP2B1 ATP2B4 ATP5F1A ATP5F1B ATP5F1C ATP5F1D ATP5F1E ATP5IF1 ATP5MC1 ATP5MC2 ATP5MC3 ATP5ME ATP5MF ATP5MG ATP5MJ ATP5MK ATP5PB ATP5PD ATP5PF ATP5PO ATP6AP2 ATP6V0B ATP6V0C ATP6V0E1 ATP6V1F ATP6V1G1 ATP6V1H ATP8A1 ATP9B ATR ATRAID ATRX ATXN1 ATXN2L ATXN7 AUP1 AURKAIP1 AUTS2 B2M B4GALT1 BABAM1 BABAM2 BACC1 BACH2 BANF1 BATF BAX BAZ1A BAZ1B BAZ2A BBLN BBX BCAP31 BCAS2 BCAS3 BCCIP BCL11B BCL2 BCL7C BCLAF1 BDP1 BHLHE40 BICRAL BIN1 BIN2 BIRC3 BIRC6 BLOC1S1 BLOC1S6 BLTP1 BNIP2 BNIP3L BOD1L1 BPTF BRAF BRD10 BRD2 BRD4 BRD7 BRI3 BRK1 BRWD1 BSG BST2 BTAF1 BTBD9 BTF3 BTG1 BTG2 BTG3 BTN3A1 BTN3A2 BUB3 BUD23 BUD31 BZW1 C11orf58 C12orf57 C12orf75 C16orf54 C18orf32 C19orf53 C1GALT1 C1QBP C1orf162 C1orf21 C9orf78 CA5B CAB39 CABIN1 CACYBP CALCOCO2 CALM1 CALM2 CALM3 CALR CAMK1D CAMK2D CAMK4 CAMLG CAMTA1 CANX CAP1 CAPN2 CAPN7 CAPNS1 CAPRIN1 CAPZA1 CAPZA2 CAPZB CARD11 CARD16 CARD8 CASK CASP1 CASP4 CASP8 CAST CBLB CBX3 CBX4 CCAR1 CCDC107 CCDC12 CCDC59 CCDC69 CCDC85B CCDC88C CCDC91 CCL4 CCL5 CCM2 CCND2 CCND3 CCNDBP1 CCNH CCNI CCNK CCNL1 CCNT1 CCNY CCR7 CCSER2 CCT2 CCT3 CCT4 CCT6A CCT7 CCT8 CD164 CD2 CD226 CD247 CD27 CD37 CD3D CD3E CD3G CD44 CD46 CD47 CD48 CD5 CD52 CD53 CD55 CD6 CD63 CD69 CD7 CD74 CD81 CD8A CD8B CD96 CD99 CDC14A CDC25B CDC37 CDC40 CDC42 CDC42EP3 CDC42SE1 CDC42SE2 CDC73 CDK11A CDK11B CDK12 CDK13 CDK17 CDK2AP2 CDK5RAP3 CDKAL1 CDKN1B CDKN2D CDV3 CEBPB CEBPZ CELF1 CELF2 CEMIP2 CENPC CEP350 CEP57 CEP78 CEP85L CFL1 CFLAR CGGBP1 CHCHD10 CHCHD2 CHCHD3 CHD1 CHD2 CHD3 CHD4 CHD6 CHD8 CHD9 CHIC2 CHKB CHLSN CHMP2A CHMP4A CHST11 CHST12 CHURC1 CIAO2B CIB1 CIRBP CIRSR CISD3 CITED2 CKLF CLASP1 CLDND1 CLEC2B CLEC2D CLIC1 CLINT1 CLK1 CLNS1A CLPP CLTA CLTB CMC1 CMC2 CMIP CMPK1 CMTM3 CMTM6 CNBP CNN2 CNOT1 CNOT2 CNOT4 CNOT6L CNOT7 CNOT8 CNPPD1 CNPY2 CNPY3 CNST CNTRL COG5 COMMD10 COMMD6 COMMD7 COP1 COPA COPB1 COPE COPS2 COPS6 COPS9 CORO1A CORO7 COTL1 COX14 COX16 COX17 COX4I1 COX5A COX5B COX6A1 COX6B1 COX6C COX7A2 COX7A2L COX7B COX7C COX8A COXFA4 CPD CPNE1 CPNE3 CPSF6 CRBN CREB1 CREBBP CREBRF CREM CRIP1 CROCC CRTC3 CRY1 CRYBG1 CSDE1 CSGALNACT2 CSK CSNK1A1 CSNK1G2 CSNK2B CSRNP1 CST7 CSTB CTBP1 CTCF CTDNEP1 CTDSP1 CTNNB1 CTSC CTSD CTSS CTSW CUL1 CUL3 CUL4A CUL5 CUTA CWC15 CWF19L2 CX3CR1 CXCR4 CYBA CYBC1 CYC1 CYCS CYFIP2 CYLD CYRIB CYTH1 CYTH4 CYTIP DAD1 DAP3 DARS1 DAZAP1 DAZAP2 DBI DBNL DCAF5 DCTN3 DCTN4 DCXR DDHD1 DDIT4 DDOST DDT DDX17 DDX18 DDX21 DDX24 DDX39A DDX39B DDX3X DDX3Y DDX46 DDX5 DDX50 DDX6 DECR1 DEF6 DEK DENND1C DENND2D DENND4A DENND4C DENND6A DENR DERL1 DGCR6L DGKA DGKD DGKZ DGUOK DHRS7 DHX36 DHX9 DIAPH1 DIAPH2 DIP2A DIPK1A DLG1 DNAJA1 DNAJA2 DNAJB1 DNAJB14 DNAJB6 DNAJC1 DNAJC15 DNAJC2 DNAJC3 DNAJC7 DNAJC8 DNM2 DNMT1 DNTTIP2 DOCK10 DOCK11 DOCK2 DOCK8 DOK2 DPP7 DPYD DRAP1 DSTN DUS1L DUSP1 DUSP2 DUT DYM DYNC1H1 DYNLL1 DYNLL2 DYNLRB1 DYNLT1 DYRK1A EAPP ECD ECH1 EDF1 EEF1A1 EEF1B2 EEF1D EEF1G EEF2 EFCAB14 EFHD2 EFR3A EHD1 EHMT1 EID1 EIF1 EIF1AX EIF1B EIF2A EIF2AK1 EIF2AK2 EIF2S2 EIF2S3 EIF3A EIF3D EIF3E EIF3F EIF3G EIF3H EIF3I EIF3K EIF3L EIF3M EIF4A1 EIF4A2 EIF4B EIF4E EIF4E3 EIF4EBP2 EIF4G2 EIF4G3 EIF4H EIF5 EIF5A EIF5B ELF1 ELF2 ELL2 ELMO1 ELOB ELOC ELOVL5 EMB EMC10 EMC3 EMC4 EMD EML4 EMP3 ENO1 ENSA ENY2 EPB41 EPC1 EPC2 EPRS1 EPS15 EPSTI1 ERAP2 ERBIN ERCC5 ERGIC3 ERH ERICH1 ERN1 ERP29 ERP44 ESYT2 ETFA ETFB ETNK1 ETS1 EVI2B EVL EWSR1 EXOC2 EXOC4 EZR FAAP20 FAF1 FAM107B FAM117A FAM120B FAM133B FAM13B FAM162A FAM174C FAM177A1 FAM204A FAU FBL FBXL17 FBXL5 FBXO11 FBXO33 FBXO7 FBXW5 FBXW7 FCGR3A FCMR FCRL6 FDFT1 FERMT3 FGD3 FGFBP2 FGFR1OP2 FIP1L1 FIS1 FKBP11 FKBP1A FKBP5 FKBP8 FLI1 FLNA FLOT1 FLOT2 FLT3LG FMNL1 FNBP1 FNBP4 FNDC3A FNDC3B FNTA FOS FOSB FOXJ3 FOXN2 FOXN3 FOXO1 FOXP1 FRYL FTH1 FTL FUBP1 FUNDC2 FUS FXR1 FXYD5 FYB1 FYN FYRD1 G3BP1 G3BP2 GABARAP GABARAPL2 GADD45B GADD45GIP1 GAPDH GATA3 GATAD2A GATAD2B GBP1 GBP2 GBP5 GCC2 GDI2 GGNBP2 GHITM GIMAP1 GIMAP4 GIMAP5 GIMAP7 GLCCI1 GLG1 GLIPR1 GLIPR2 GLRX5 GLS GLUD1 GMDS GMFG GNA13 GNAI2 GNAI3 GNAS GNB1 GNB2 GNG2 GNG5 GNLY GNPTAB GOLGA4 GOLGA7 GOLGB1 GOLPH3 GON4L GORASP2 GPATCH8 GPBP1 GPBP1L1 GPCPD1 GPI GPR132 GPR174 GPR65 GPRIN3 GPS2 GPSM3 GPX4 GRAP2 GRB2 GRK2 GRK6 GRSF1 GSDMD GSK3B GSPT1 GSTK1 GSTP1 GTF2A2 GTF2B GTF2I GTF3A GTF3C6 GUK1 GYPC GZMA GZMB GZMH GZMK GZMM H1-10 H1-2 H1-3 H1-4 H2AZ1 H2AZ2 H3-3A H3-3B H4C3 HADHA HAX1 HBB HBP1 HBS1L HCLS1 HCST HDAC1 HEBP2 HECA HECTD1 HELZ HERC1 HERC4 HERPUD1 HERPUD2 HEXA HIF1A HIGD2A HINT1 HIPK1 HIVEP2 HIVEP3 HLA-A HLA-B HLA-C HLA-DPA1 HLA-DPB1 HLA-DQA1 HLA-DRB1 HLA-DRB5 HLA-E HLA-F HM13 HMGB1 HMGB2 HMGN1 HMGN2 HMGN3 HMGN4 HMOX2 HNRNPA0 HNRNPA1 HNRNPA2B1 HNRNPA3 HNRNPAB HNRNPC HNRNPD HNRNPDL HNRNPF HNRNPH1 HNRNPH2 HNRNPH3 HNRNPK HNRNPL HNRNPM HNRNPR HNRNPU HNRNPUL1 HNRNPUL2 HOOK2 HOOK3 HOPX HP1BP3 HPS1 HSD17B11 HSP90AA1 HSP90AB1 HSP90B1 HSPA5 HSPA8 HSPA9 HSPB1 HSPD1 HSPE1 HUWE1 ICAM2 ICAM3 ID2 IDH2 IDH3G IDI1 IDS IER2 IFI16 IFI27L2 IFI44L IFI6 IFITM1 IFITM2 IFNAR2 IFRD1 IFT25 IGBP1 IGF2R IK IKZF1 IKZF3 IL10RA IL16 IL21R IL27RA IL2RG IL32 IL6ST IL7R ILF2 ILF3 ILKAP IMP3 INO80D INO80E INPP4A INPP4B INPP5D INTS6 IP6K2 IPCEF1 IQGAP1 IQGAP2 IQSEC1 IRF1 IRF2 IRF2BP2 IRF3 IRF7 IRF9 ISCA1 ISCU ISG15 ISG20 IST1 ITCH ITFG1 ITGA4 ITGAL ITGB1 ITGB2 ITGB7 ITK ITM2A ITM2B ITPR2 ITSN2 IVNS1ABP JAK1 JAK3 JARID2 JAZF1 JMJD1C JMY JPT1 JTB JUN JUNB JUND KANSL1 KAT2B KAT6A KAT6B KCNAB2 KDELR1 KDELR2 KDM2A KDM4C KDM5A KDM6A KDM6B KHDRBS1 KIDINS220 KIF13B KIF2A KIF5B KLF12 KLF13 KLF2 KLF3 KLF6 KLF9 KLHL24 KLRB1 KLRD1 KLRG1 KLRK1 KMT2A KMT2C KMT2E KPNA4 KPNB1 KRAS KRR1 KRT10 KRTCAP2 KTN1 KXD1 LAG3 LAMP1 LAMTOR1 LAMTOR4 LAMTOR5 LAPTM4A LAPTM5 LAT LATS1 LBH LBR LCK LCOR LCP1 LCP2 LDHA LDHB LDLRAP1 LEF1 LENG8 LEPROTL1 LGALS1 LIMD2 LIME1 LITAF LMAN1 LMAN2 LMBR1 LMBRD1 LMNA LNPEP LONP2 LPCAT1 LPIN2 LPP LPXN LRBA LRP10 LRPAP1 LRRC8C LRRFIP1 LSM14A LSM2 LSM3 LSM4 LSM5 LSM7 LSM8 LSP1 LTAP1 LTB LUC7L2 LUC7L3 LY6E LY9 LYAR LYST M6PR MACF1 MACROH2A1 MAD1L1 MAF1 MAGOH MALT1 MAML2 MAN1A2 MAN2A1 MAP1LC3B MAP2K2 MAP3K2 MAP3K5 MAP3K8 MAP4 MAP4K1 MAP4K4 MAP4K5 MAP7D1 MAPK1 MAPK1IP1L MAPK8 MAPKAPK2 MAPRE2 MARCHF6 MARCHF7 MARK3 MAT2B MATK MAX MAZ MBD2 MBD4 MBD5 MBNL1 MBNL2 MBP MCL1 MCTP2 MCUB MDFIC MDH1 MDH2 MDM4 MEAF6 MECP2 MED10 MED13L MED15 MED30 MED4 METAP2 METTL23 METTL26 METTL9 MFF MFNG MGAT4A MGMT MGST3 MIA3 MICOS10 MICOS13 MICU2 MIDN MIEN1 MIER1 MIF MKLN1 MKNK2 MKRN1 MLF2 MLLT3 MLLT6 MMP24OS MOB1A MOB4 MON2 MORF4L1 MORF4L2 MPC2 MPHOSPH8 MPZL3 MRFAP1 MRPL10 MRPL20 MRPL33 MRPL34 MRPL41 MRPL43 MRPL51 MRPL52 MRPL54 MRPL57 MRPS15 MRPS21 MRPS24 MRPS34 MRPS6 MRTFA MSI2 MSL2 MSN MT-ATP6 MT-ATP8 MT-CO1 MT-CO2 MT-CO3 MT-CYB MT-ND1 MT-ND2 MT-ND3 MT-ND4 MT-ND4L MT-ND5 MT-ND6 MT2A MTCH1 MTDH MTPN MVP MX1 MYADM MYBL1 MYCBP2 MYDGF MYH9 MYL12A MYL12B MYL6 MYLIP MYO1F MYO1G MYO5A MYO9B MZT2A MZT2B N4BP1 N4BP2L2 NAA10 NAA38 NACA NAP1L1 NAP1L4 NAPA NASP NBDY NBPF26 NCALD NCBP2AS2 NCK1 NCK2 NCKAP1L NCOA1 NCOA2 NCOA3 NCOA7 NCOR1 NCOR2 NDFIP1 NDUFA1 NDUFA10 NDUFA11 NDUFA12 NDUFA13 NDUFA2 NDUFA3 NDUFA5 NDUFA6 NDUFA7 NDUFAB1 NDUFAF3 NDUFAF8 NDUFB1 NDUFB10 NDUFB11 NDUFB2 NDUFB3 NDUFB4 NDUFB6 NDUFB7 NDUFB8 NDUFB9 NDUFC1 NDUFC2 NDUFS5 NDUFS6 NDUFS7 NDUFS8 NDUFV1 NDUFV2 NEDD8 NEDD9 NEK7 NELL2 NEMF NENF NFAT5 NFATC2 NFATC3 NFE2L2 NFKB1 NFKBIA NFKBIZ NGDN NHERF1 NHP2 NIBAN1 NICOL1 NIN NIPBL NKG7 NKTR NLRC5 NLRP1 NME2 NME3 NOL7 NONO NOP10 NOP53 NOP58 NOSIP NPM1 NR1D2 NR3C1 NR4A2 NRBP1 NRDC NSA2 NSD1 NSD3 NSMCE2 NSMCE3 NSRP1 NUB1 NUCB1 NUCB2 NUCKS1 NUCLEOLIN NUDC NUFIP2 NUP153 NUP210 NUP98 NUTF2 OAZ1 OCIAD1 OCIAD2 ODC1 ODF2L OFD1 OGA OGT OLA1 OPTN ORAI1 ORMDL1 OS9 OSBPL8 OSBPL9 OSER1 OST4 OSTC OSTF1 OTUB1 OXA1L OXNAD1 P2RY8 P4HB PA2G4 PABPC1 PABPN1 PACS1 PAFAH1B1 PAG1 PAIP2 PAK2 PAM PAN3 PAPOLA PARK7 PARP1 PARP10 PARP14 PARP15 PARP4 PARP8 PARP9 PATL2 PAXX PBRM1 PBXIP1 PCBP1 PCBP2 PCED1B PCF11 PCGF5 PCM1 PCMTD1 PCNP PCNX1 PCSK7 PDAP1 PDCD10 PDCD2 PDCD4 PDCD5 PDCD6 PDCD6IP PDE3B PDE4B PDE4D PDE7A PDIA3 PDIA6 PDS5A PDXDC1 PEBP1 PELI1 PER1 PET100 PFDN2 PFDN5 PFN1 PGAM1 PGK1 PGLS PHACTR2 PHB1 PHB2 PHC3 PHF1 PHF11 PHF14 PHF20 PHF20L1 PHF21A PHF3 PHIP PHPT1 PHYKPL PIAS1 PIBF1 PICALM PIK3CD PIK3IP1 PIK3R1 PIK3R5 PIM1 PIM2 PIN1 PIP4K2A PITHD1 PITPNC1 PJA2 PKM PKN1 PKN2 PLAAT4 PLAC8 PLCL2 PLEK PLEKHA2 PLIN2 PLK3 PLP2 PLSCR3 PMAIP1 PMPCB PNISR PNKD PNN PNPLA2 PNPLA8 PNRC1 PNRC2 POLD4 POLE4 POLR1D POLR2A POLR2E POLR2F POLR2G POLR2J POLR2K POLR2L POLR3GL POMP PPA1 PPDPF PPHLN1 PPIA PPIB PPIG PPIL4 PPM1B PPM1G PPM1K PPP1CA PPP1CB PPP1CC PPP1R11 PPP1R12A PPP1R15A PPP1R16B PPP1R18 PPP1R2 PPP1R7 PPP2CA PPP2R1A PPP2R2A PPP2R2B PPP2R2D PPP2R5A PPP2R5C PPP2R5E PPP3CA PPP3CC PPP3R1 PPP4C PPP4R2 PPP4R3A PPP4R3B PPP6C PPP6R1 PPP6R2 PPP6R3 PRDM1 PRDM2 PRDX1 PRDX2 PRDX5 PRDX6 PRELID1 PREX1 PRF1 PRKACB PRKAR1A PRKCA PRKCB PRKCH PRKCQ PRKCSH PRKDC PRKX PRMT1 PRMT2 PRNP PRP4K PRPF38B PRPF40A PRPF8 PRR13 PRR5 PRRC2A PRRC2B PRRC2C PRSS23 PSAP PSIP1 PSMA1 PSMA2 PSMA3 PSMA4 PSMA5 PSMA6 PSMA7 PSMB1 PSMB10 PSMB2 PSMB3 PSMB6 PSMB7 PSMB8 PSMB9 PSMC5 PSMD13 PSMD4 PSMD6 PSMD7 PSMD8 PSMD9 PSME1 PSME2 PSME4 PSMF1 PSMG2 PSPC1 PTBP1 PTBP3 PTDSS1 PTEN PTGER2 PTGER4 PTGES3 PTK2B PTMA PTP4A2 PTPN1 PTPN18 PTPN2 PTPN22 PTPN4 PTPN6 PTPN7 PTPRA PTPRC PTPRCAP PTPRJ PUF60 PUM1 PUM2 PURA PXN PYCARD PYHIN1 PYURF QKI QRICH1 QTMAN R3HDM4 RAB10 RAB11A RAB11B RAB14 RAB18 RAB1A RAB1B RAB21 RAB27A RAB29 RAB2A RAB5C RAB5IF RAB6A RAB7A RAB8A RAB8B RAB9A RABAC1 RABEP1 RABGAP1L RABGEF1 RAC1 RAC2 RACK1 RAD21 RAD23A RAD23B RAD51B RALBP1 RALGAPA1 RALY RAN RANBP1 RANBP2 RAP1A RAP1B RAP1GAP2 RAP1GDS1 RAPGEF1 RAPGEF6 RASA1 RASA2 RASA3 RASAL3 RASGRP1 RASGRP2 RASSF1 RASSF5 RB1 RB1CC1 RBBP4 RBBP6 RBBP7 RBCK1 RBFOX2 RBIS RBL2 RBM17 RBM23 RBM25 RBM26 RBM27 RBM3 RBM33 RBM38 RBM39 RBM4 RBM6 RBM8A RBMS1 RBMX RBX1 RC3H1 RCAN3 RCN2 RCSD1 RECQL REEP5 REL RELB RER1 RERE RESF1 REST REX1BD RFC1 RFTN1 RGCC RGS10 RGS19 RHOA RHOF RHOG RHOH RICTOR RIOK3 RIPOR2 RLF RNASEH2B RNASEK RNASET2 RNF10 RNF114 RNF115 RNF125 RNF126 RNF138 RNF145 RNF149 RNF166 RNF167 RNF181 RNF187 RNF19A RNF213 RNF216 RNF220 RNF38 RNF4 RNF7 RNH1 RNMT RNPC3 RNPEPL1 RNPS1 RO60 ROCK1 ROMO1 RORA RPA2 RPL10 RPL10A RPL11 RPL12 RPL13 RPL13A RPL14 RPL15 RPL17 RPL18 RPL18A RPL19 RPL21 RPL22 RPL22L1 RPL23 RPL23A RPL24 RPL26 RPL27 RPL27A RPL28 RPL29 RPL3 RPL30 RPL31 RPL32 RPL34 RPL35 RPL35A RPL36 RPL36A RPL36AL RPL37 RPL37A RPL38 RPL39 RPL4 RPL41 RPL5 RPL6 RPL7 RPL7A RPL8 RPL9 RPLP0 RPLP1 RPLP2 RPN1 RPN2 RPS10 RPS11 RPS12 RPS13 RPS14 RPS15 RPS15A RPS16 RPS17 RPS18 RPS19 RPS19BP1 RPS2 RPS20 RPS21 RPS23 RPS24 RPS25 RPS26 RPS27 RPS27A RPS27L RPS28 RPS29 RPS3 RPS3A RPS4X RPS4Y1 RPS5 RPS6 RPS6KA3 RPS7 RPS8 RPS9 RPSA RPTOR RRAS2 RSBN1 RSBN1L RSF1 RSL1D1 RSL24D1 RSRC1 RSRC2 RSRP1 RSU1 RTF1 RTF2 RTN4 RTRAF RUNX1 RUNX3 RWDD1 S100A10 S100A11 S100A4 S100A6 S1PR1 S1PR4 S1PR5 SAFB SAFB2 SAMD3 SAMD9 SAMD9L SAMHD1 SAMSN1 SAP18 SAP30BP SARAF SARNP SASH3 SAT1 SATB1 SBDS SCAF11 SCAF8 SCAMP2 SCAND1 SCAPER SCFD1 SCLT1 SCML4 SCP2 SDAD1 SDCBP SDF2L1 SDF4 SDHA SDHAF2 SDHC SDHD SEC11A SEC11C SEC31A SEC61B SEC61G SEC62 SEC63 SECISBP2 SECISBP2L SELENOF SELENOH SELENOK SELENOT SELENOW SELL SELPLG SEM1 SEMA4D SENP6 SENP7 SEPTIN1 SEPTIN2 SEPTIN6 SEPTIN7 SEPTIN9 SERBP1 SERF2 SERINC1 SERINC3 SERINC5 SERP1 SERPINB1 SERPINB9 SERTAD1 SET SETD2 SETD5 SETX SF1 SF3A1 SF3A2 SF3B1 SF3B2 SF3B4 SF3B5 SF3B6 SFMBT2 SFPQ SFSWAP SFXN1 SH2D2A SH3BGRL SH3BGRL3 SH3BP1 SH3BP5 SH3GLB1 SH3KBP1 SHFL SHISA5 SHKBP1 SHOC2 SIDT1 SIGIRR SIK3 SIPA1 SIPA1L1 SIT1 SIVA1 SKAP1 SKIL SKP1 SLA SLAMF6 SLC16A7 SLC25A3 SLC25A36 SLC25A39 SLC25A5 SLC25A6 SLC2A3 SLC2A4RG SLC38A1 SLC38A2 SLC3A2 SLC44A2 SLC4A7 SLC71A1 SLC75A1 SLFN12L SLFN5 SLIRP SLMAP SLTM SMAD2 SMAP1 SMAP2 SMARCA2 SMARCA5 SMARCC1 SMARCC2 SMARCE1 SMC1A SMC3 SMC5 SMCHD1 SMDT1 SMG1 SMIM26 SMNDC1 SMU1 SMYD3 SND1 SNRK SNRNP200 SNRNP70 SNRPA SNRPA1 SNRPB SNRPB2 SNRPC SNRPD1 SNRPD2 SNRPD3 SNRPE SNRPF SNRPG SNRPN SNU13 SNW1 SNX17 SNX3 SNX6 SNX9 SOCS1 SOD1 SON SORL1 SOS1 SP100 SP110 SP140 SP140L SP3 SPAG9 SPATA13 SPCS1 SPCS2 SPCS3 SPEN SPG11 SPIDR SPN SPOCK2 SPON2 SPPL2A SPPL3 SPSB3 SPTAN1 SQSTM1 SREK1 SREK1IP1 SRGN SRI SRM SRP14 SRP19 SRP72 SRP9 SRPK2 SRPRA SRRM1 SRRM2 SRRT SRSF10 SRSF11 SRSF2 SRSF3 SRSF4 SRSF5 SRSF7 SRSF9 SS18L2 SSB SSBP1 SSBP3 SSBP4 SSH2 SSNA1 SSR1 SSR2 SSR3 SSR4 SSU72 ST13 ST3GAL1 ST6GAL1 STAG1 STAG2 STARD7 STAT1 STAT3 STAT4 STAT5B STAU1 STIM1 STIM2 STING1 STK10 STK17A STK17B STK24 STK38 STK39 STK4 STMP1 STOM STRAP STT3B STUB1 STX16 STX8 STXBP2 SUB1 SUCLG2 SUCO SUMF2 SUMO1 SUMO2 SUMO3 SUN2 SUPT3H SUPT4H1 SUPT5H SUPT6H SURF4 SUZ12 SYAP1 SYF2 SYNCRIP SYNE1 SYNE2 SYNGR2 SYNRG SYTL1 SYTL2 SYTL3 SZRD1 TAB2 TACC1 TADA3 TAF10 TAF15 TAF1D TAF3 TAF7 TAGAP TAGLN2 TALDO1 TANK TAOK3 TAP1 TAP2 TAPBP TASOR TASOR2 TAX1BP1 TBC1D1 TBC1D10C TBC1D22A TBC1D5 TBCA TBCB TBL1XR1 TBX21 TC2N TCAF2 TCEA1 TCERG1 TCF12 TCF25 TCF7 TCIRG1 TECR TENT2 TENT5C TERF2IP TES TEX264 TFDP2 TGFB1 TGFBR2 TGFBR3 TGOLN2 THADA THEMIS THOC1 THOC2 THOC7 THRAP3 THUMPD1 TIAL1 TIPRL TKT TLE4 TLE5 TLK1 TLN1 TM9SF2 TM9SF3 TMA7 TMBIM4 TMBIM6 TMC6 TMC8 TMCO1 TMED10 TMED2 TMED4 TMED5 TMED9 TMEM109 TMEM123 TMEM131L TMEM14B TMEM160 TMEM179B TMEM181 TMEM219 TMEM230 TMEM243 TMEM256 TMEM258 TMEM259 TMEM35B TMEM50A TMEM59 TMEM87A TMF1 TMOD3 TMPO TMSB10 TMSB4X TMUB1 TMX4 TNFAIP3 TNFAIP8 TNFRSF14 TNFRSF1B TNFSF12 TNFSF8 TNIK TNIP1 TNKS TNKS2 TNRC6A TNRC6B TNRC6C TOB1 TOMM20 TOMM22 TOMM5 TOMM6 TOMM7 TOP1 TOP2B TOR1AIP1 TOX TOX4 TPI1 TPM3 TPM4 TPP2 TPR TPST2 TPT1 TRA2A TRA2B TRABD TRADD TRAF3IP3 TRAM1 TRAPPC1 TRAPPC10 TRAPPC5 TRAPPC6A TRAPPC9 TRAT1 TRERF1 TRIM22 TRIM33 TRIM44 TRIP12 TRIR TRMT112 TRPC4AP TRPM7 TSC22D3 TSC22D4 TSEN54 TSLIG1 TSPAN14 TSPAN32 TSPO TSPYL2 TSR2 TSTD1 TTC1 TTC14 TTC17 TTC19 TTC3 TTC39C TUBA1A TUBA1B TUBA4A TUBB TUBB4B TUFM TUT4 TUT7 TWF2 TXK TXN TXNIP TXNL4A U2AF1 U2AF2 U2SURP UBA2 UBA52 UBAC2 UBALD2 UBAP1 UBB UBC UBE2B UBE2D2 UBE2D3 UBE2E1 UBE2E3 UBE2F UBE2G1 UBE2G2 UBE2H UBE2I UBE2K UBE2L3 UBE2L6 UBE2M UBE2N UBE2S UBE2V1 UBE3A UBL3 UBL5 UBQLN1 UBR1 UBR2 UBR5 UBTF UBXN1 UBXN4 UCP2 UFC1 UFD1 UFM1 UGP2 UHMK1 UHRF2 UPF2 UPP1 UQCR10 UQCR11 UQCRB UQCRC1 UQCRC2 UQCRFS1 UQCRH UQCRQ URI1 USP10 USP15 USP16 USP24 USP25 USP3 USP33 USP34 USP36 USP47 USP7 USP9X UTRN UVRAG UXT VAMP2 VAMP5 VAMP8 VAPA VASP VAV3 VCL VCP VDAC1 VDAC2 VDAC3 VIM VMP1 VOPP1 VPS13A VPS13B VPS13C VPS13D VPS26A VPS28 VPS29 VPS36 VPS37B VPS4B VPS51 VSIR VTI1A WAC WAPL WAS WASF2 WBP11 WBP2 WDR1 WDR26 WDR33 WDR74 WDR83OS WHAMM WIPF1 WNK1 WSB1 WTAP WWOX XAF1 XBP1 XPO1 XPO4 XPO6 XRCC5 XRCC6 XRN1 XRN2 YARS1 YBX1 YBX3 YES1 YME1L1 YPEL3 YPEL5 YTHDC1 YTHDF2 YWHAB YWHAE YWHAQ YWHAZ YY1 YY1AP1 ZAP70 ZBTB1 ZBTB20 ZBTB35 ZBTB38 ZBTB7A ZC3H13 ZC3H15 ZC3H7A ZC3HAV1 ZCCHC7 ZDHHC20 ZEB1 ZEB2 ZFAND3 ZFAND5 ZFAND6 ZFC3H1 ZFP36 ZFP36L1 ZFP36L2 ZFR ZFX ZHX2 ZMAT2 ZMYM2 ZMYND11 ZNF106 ZNF148 ZNF207 ZNF217 ZNF24 ZNF276 ZNF292 ZNF331 ZNF394 ZNF428 ZNF451 ZNF638 ZNF644 ZNF655 ZNF706 ZNF800 ZNF831 ZNFX1 ZNHIT1 ZRANB2 ZRSR2 ZSWIM6 ZYX

Column: 41467_2024_54180_MOESM4_ESM.xlsx-Supplementary_Fig_11-Unnamed_6
Genes (66): BANK1 CCL3 CCL5 CD19 CD22 CD79A CD8A CLEC4E CLEC5A CST7 CSTB CXCL1 CXCL8 EOMES FCER2 FCGR2B FGFBP2 FGR G0S2 GNLY GPR171 GZMA GZMB GZMH GZMK IER3 IGSF6 IL1A IL1B IL2RA KLRB1 KLRD1 MARCKS MCEMP1 MMP14 MMP9 MS4A1 MS4A7 NIBAN3 NKG7 PAX5 PLIN2 PRF1 RPL13A RPL21 RPL3 RPL30 RPL31 RPL32 RPL34 RPL39 RPS12 RPS13 RPS18 RPS27A RPS29 RPS3A RPS6 SDC2 SH2D2A SLAMF8 SLC11A1 SOD2 SYTL2 TNFAIP6 VCAN

Column: 41467_2024_54180_MOESM4_ESM.xlsx-Supplementary_Fig_11-Unnamed_8
Genes (12): CD14 CD163 CD3G CD86 CXCR3 FCGR3A FOXP3 IL7R LEF1 LYZ S100A8 TUBB

Column: 41467_2024_54180_MOESM4_ESM.xlsx-Supplementary_Fig_14a-Unnamed_6
Genes (139): ABCC1 ACSL1 AFF3 AIF1 AKNA ALAS2 ANK3 AOAH BACH2 BANK1 BCL2 CA1 CARD11 CAVIN2 CCL4 CCL5 CCR7 CD19 CD3D CD3E CD3G CD74 CD79A CD79B CD83 CD8A CD8B CDC14A CDK14 CDKN1C CEBPD CLIC3 CRYBG1 CST3 CST7 CTSW CYRIA DUSP2 EBF1 FCER1G FCGR3A FCN1 FCRL1 FGFBP2 FOS FYN GNG7 GNLY GP9 GZMA GZMB GZMH H2AC6 HBA1 HBA2 HBB HBD HBM HCK HLA-DMA HLA-DPA1 HLA-DPB1 HLA-DQA1 HLA-DQB1 HLA-DRA HLA-DRB1 IFI30 IFITM3 IL32 IL7R INPP4B KLRB1 KLRC2 KLRD1 KLRG1 LDHB LEF1 LEPROTL1 LILRB2 LST1 LTB LYN LYZ MAL MPIG6B MS4A1 MS4A7 MT2A MYL9 NAMPT NCALD NELL2 NIBAN3 NKG7 NOSIP NRGN OSBPL10 P2RX5 PDE3B PF4 PLAUR PPBP PPP1R16B PRF1 PRKCA PRKCH PSAP PTGDS RALGPS2 RAP1GAP2 RNF144B RPL3 RPS12 RPS6 RUBCNL S100A11 S100A12 S100A6 S100A8 S100A9 SERPINA1 SLC25A37 SLC25A39 SLC8A1 SOX5 SPARC SPON2 SYNE1 SYTL3 TCF7 TCF7L2 TCL1A THBS1 TNFRSF13C TSHZ2 TUBB1 UBB WARS1 YBX3
